Paper: PMC8243020 (part 1 of 6)
Source: Rummagene, which extracts columns of genes from supplementary tables. Genes are given as human symbols even where the study used another organism, and not in the table's order.

Column: mmc6.xlsx-Supplementary_Table_5-Gene_Symbol
Caption: nonsense mutation in the TP53-coding sequence that is predicted to yield a null allele (**Table S5**)  Table S5. Mutational status of the cancer cell lines used in this study, related to Figure 3
Genes (1291): A4GALT AARS2 ABAT ABCA10 ABCA12 ABCA13 ABCA3 ABCF1 ABCF3 ABCG8 ABHD1 ABHD10 ABHD17B ABR ACAD10 ACD ACKR4 ACLY ACOX3 ACSL1 ACSM2A ACTL9 ACTR2 ADAM19 ADAM28 ADAM29 ADAM8 ADAMTS12 ADAMTS9 ADAMTSL4 ADCY10 ADCY8 ADGRA1 ADGRD2 ADGRE1 ADGRG4 ADGRG7 ADGRL3 ADORA2A AFF3 AGAP2 AGBL5 AGXT2 AHNAK2 AHR AIMP1 AJM1 AK9 AKNAD1 AKR1B1 ALDH16A1 ALDH2 ALG10B ALMS1 ALPK1 ALPK3 ALS2 AMBRA1 AMN AMOTL1 AMOTL2 AMZ1 ANKDD1A ANKRD11 ANKRD30B ANKRD36C ANO3 ANO4 ANO7 ANXA8 ANXA8L1 AOC2 AP3B1 APBA2 APC2 APLP2 APOB APP AQP10 ARFGEF2 ARHGAP11A ARHGAP23 ARHGAP42 ARHGEF2 ARID1A ARID3B ARID4B ARMC12 ARMC2 ARPP21 ARSB ARSK ART3 ASCL4 ASGR2 ASH1L ASPH ASPM ASPN ATF7IP ATG2A ATG4D ATL2 ATM ATN1 ATP10A ATP11C ATP13A5 ATP1A2 ATP2A1 ATP2B3 ATP5MJ ATP7A ATP8B2 ATXN2 AVL9 B3GALT1 BCAS1 BCL10 BCL2L12 BCLAF1 BDP1 BEND4 BHLHA15 BLTP1 BMI1 BMPR2 BOD1L1 BPIFA1 BRD2 BRD4 BRIP1 BTBD7 C10orf71 C17orf75 C1orf56 C21orf58 C2CD2L C2CD3 C2orf81 C3 C6orf118 C8A CABS1 CACNA1B CACNA2D4 CAD CADM1 CADM4 CADPS CALML6 CAMK2D CAPN10 CAPN3 CARHSP1 CASKIN1 CASS4 CATSPERD CBY2 CCDC125 CCDC126 CCDC14 CCDC158 CCDC186 CCDC59 CCDC63 CCDC66 CCDC68 CCDC81 CCDC88B CCR1 CCR5 CCT6A CD101 CD1E CD200R1 CDC42BPG CDCA2 CDH1 CDH10 CDH17 CDH20 CDH22 CDH23 CDK11A CDK11B CDK13 CDK6 CDKN2C CEBPA CELF3 CELSR2 CENPE CENPI CEP104 CEP135 CEP44 CFAP300 CFAP36 CFAP65 CFAP91 CFB CGREF1 CHCHD5 CHD8 CHRNB4 CHRNG CISH CLCA1 CLCA2 CLDN17 CLIC4 CLMN CLPB CLSPN CLUH CMTR2 CMYA5 CNGA3 CNOT6L CNTN1 CNTNAP2 COL11A2 COL14A1 COL18A1 COL1A1 COL4A3 COL5A3 COL6A3 COL6A6 COL8A1 COPA COPS3 COQ6 CPSF2 CR2 CRACD CRACR2A CRAMP1 CRBN CREB3L2 CREBBP CRIM1 CROCC CRTC3 CRYAB CRYGA CSF2RB CSMD1 CSMD3 CSTF2T CTNND2 CUBN CUL1 CUX2 CWH43 CXXC5 CYP2A6 CYP2C8 CYYR1 DAAM2 DAB2 DACH1 DACT3 DARS1 DCAF11 DCAF15 DCAF7 DCAF8L1 DCAF8L2 DCC DCHS2 DCLRE1A DDX1 DDX27 DDX28 DDX53 DDX60L DEFB134 DET1 DFFB DGAT1 DGKG DGKI DHRS4 DHX57 DHX58 DHX8 DIAPH2 DIDO1 DIS3L DIXDC1 DKK2 DLEC1 DLG2 DMBT1 DNAH10 DNAH12 DNAH14 DNAH17 DNAH2 DNAH3 DNAH5 DNAH6 DNAH8 DNAL4 DNMT3A DOCK11 DOCK6 DRD5 DSCAML1 DSP DSPP DTNA DUOX2 DYNC2H1 DYRK1A DYRK2 E2F2 E2F3 E4F1 ECHS1 ECM1 EFR3B EGFLAM EHMT1 EIF2AK2 EIF3C EIF3CL EIF4B ELAC2 ELAPOR1 ELF1 ELF3 ELF4 ELF5 ELOA2 ELP1 EMILIN3 EMP2 ENDOV ENG EP300 EPAS1 EPB41L4B EPG5 EPHA2 EPS8L1 ERBB2 ERCC6L2 ERMARD ESF1 ESPL1 ESPN ESRRG ETAA1 ETV2 ETV3 EVI5L EXO5 EXPH5 F13B F3 FAM135B FAM180B FAM184A FAM186B FAM193B FAM43A FAM47C FAM50B FAM8A1 FANCA FASTKD1 FAT1 FAT4 FBXL18 FBXO27 FBXW5 FCGRT FCHO1 FCN1 FEM1C FETUB FGF9 FGFR3 FHAD1 FHL2 FIGNL1 FILIP1L FIMP1 FLG FLOT2 FLT4 FMN2 FNDC1 FOSL2 FOXH1 FOXJ1 FOXK2 FOXM1 FOXO1 FOXO6 FOXQ1 FOXRED1 FPGT-TNNI3K FSIP2 FYCO1 FZD1 FZD4 GAB2 GABRP GAK GAL3ST1 GALNT5 GALNT6 GAN GANAB GARIN5B GBP1 GCAT GCC1 GDF7 GEM GGA2 GGN GLI3 GLT6D1 GLTPD2 GLYR1 GMEB1 GNPTAB GOLGB1 GON4L GPAT4 GPD1L GPNMB GPR107 GPR158 GPR179 GPR180 GPR65 GPR87 GPX2 GRAMD1B GRAMD4 GREB1L GRHL1 GRID2 GRIN2C GRK6 GRM6 GRPEL2 GSDMD GSE1 GSTM4 GTF2A1 GTF2I H1-2 H2AC7 H2BC12 HAND1 HAO2 HARBI1 HASPIN HAUS5 HCFC1 HDGFL3 HDLBP HEATR3 HECTD1 HECTD2 HECTD4 HECW1 HECW2 HELZ2 HEPHL1 HFM1 HGF HHAT HIVEP2 HK2 HK3 HLA-DOA HLA-DPB1 HMCN1 HMG20B HMMR HMOX1 HNRNPA1 HNRNPA2B1 HOXA13 HOXC5 HOXD12 HRAS HSP90AA1 HSPA6 HSPG2 HSPH1 HTR3B HUWE1 HYDIN ICAM5 IDE IDI2 IFIT1B IFNK IFT38 IGFLR1 IGSF22 IGSF3 IGSF9B IL17RC IL20RA IL22RA2 IL33R IL6ST IL7R INA INAVA INPP5B INTS13 IPO13 IQGAP3 IRAG1 IRAK1BP1 IRF2BP1 IRS4 IRX4 ISL2 ITFG1 ITGA2B ITGAL ITPR2 JAG1 JAM3 JMJD1C JMY JUND KANSL1 KASH5 KCNAB2 KCNG2 KCNJ14 KCTD13 KDM4A KDM5A KDM6A KIAA0319L KIAA1586 KIDINS220 KIF16B KIF1B KIF26A KIF5A KIF5B KIR3DL1 KIR3DL3 KLF5 KLHDC1 KLHL11 KLHL32 KLHL34 KLHL8 KLK10 KLK4 KMT2D KRT14 KRT15 KRT3 KRT33B KRT34 KRT74 KRT86 KRTAP21-1 KRTAP9-4 KSR1 L3MBTL1 LACTB LAIR1 LAMB4 LAMP3 LAMTOR1 LAPTM4B LCA5 LHX5 LHX8 LILRB5 LIPM LMOD2 LMOD3 LONRF1 LOXHD1 LPP LRAT LRBA LRFN1 LRP1 LRP4 LRRC7 LRRC8C LRRD1 LRRK2 LRRTM1 LRWD1 LSM1 LTBP4 LTF LUC7L3 LUZP1 LY9 LYPLA2 LYPLAL1 MAB21L2 MACO1 MADD MAFA MAGEC3 MAGEF1 MAGI2 MAK MALT1 MAMDC4 MAN2B1 MAP1B MAP3K19 MAP3K4 MAP3K5 MAP4 MAP4K3 MAP7D3 MAPK1 MAPK7 MAPK8 MAPK9 MARK3 MAST2 MAST4 MATN2 MATR3 MAU2 MC4R MCM3AP MDH1B MDN1 MED14 MEI1 MEX3B MFSD6 MGA MGAM MGAT4C MGAT5B MICAL2 MICALL2 MITF MLH3 MLXIPL MMS22L MNT MOCS2 MPP4 MPP7 MROH2A MRPL47 MRPS22 MRPS31 MS4A6A MSS51 MSX2 MT-ATP6 MT-CO1 MT-CO3 MT-ND1 MT-ND2 MT-ND4 MT-ND5 MT-ND6 MTERF4 MTHFD1L MTMR2 MUC16 MUC4 MUC6 MUSK MVB12B MXRA5 MXRA8 MYADM MYBPC2 MYCBP2 MYH2 MYH8 MYL10 MYO15A MYO16 MYO1E MYO3A MYO5B MYO9A MYO9B MYOM3 MYRFL N4BP2L2 NAALADL2 NACA NACC1 NALCN NAV3 NAXE NBPF14 NBPF15 NCDN NDST4 NEB NECTIN4 NEDD4 NELL2 NES NET1 NF2 NFE2 NFE2L1 NGEF NHLRC2 NID1 NID2 NIN NKD1 NLGN1 NLK NLRP2 NLRP3 NLRP9 NOBOX NOD2 NOL7 NOS3 NOTCH3 NOTCH4 NOVA1 NOX5 NPC1 NPNT NPVF NQO1 NQO2 NR5A1 NRAP NRAS NRG1 NRXN2 NSD2 NSUN6 NTN1 NTN4 NUCLEOLIN NUP133 NUP85 NUP88 NUS1 OAS3 OBSCN OBSL1 ODAPH OLA1 OOEP OPCML OPLAH OR10G8 OR10T2 OR13C4 OR2G3 OR2M7 OR2W1 OR52I1 OR5D18 OR5P3 OR6K3 OR6K6 ORAI3 OS9 OTOF OTOP2 OTUD4 OVCH1 OXCT2 PA2G4 PAK5 PANK4 PANX2 PAPOLG PAPPA2 PARP9 PATE1 PATL1 PAWR PCDH8 PCDH9 PCDHA12 PCDHB10 PCDHB12 PCDHB16 PCDHB7 PCDHGA10 PCDHGA11 PCDHGA12 PCDHGA6 PCDHGA7 PCDHGB6 PCDHGC5 PCIF1 PCNT PCOLCE PDCD11 PDCD6IP PDE8B PDZD8 PDZRN4 PELO PEMT PER3 PGBD1 PGBDF PGM2 PHACTR4 PHC2 PHF1 PHF13 PHKA1 PHKB PHLDA1 PI4K2B PI4KA PIEZO2 PIF1 PIK3CA PILRB PIP5K1C PIPOX PIWIL3 PKD1 PKNOX2 PKP4 PLA2G4A PLAT PLCB1 PLCB2 PLCG1 PLCH1 PLCH2 PLD6 PLEKHG4 PLK1 PLRG1 PLVAP PLXNA2 PML PMPCB PNPLA3 PNPLA4 PNPLA6 POGZ POLR2A POLR2B POMZP3 POT1 POTEF POTEH POU2F1 PPARG PPIAL4A PPP1R3E PPP2R5D PPP2R5E PRAG1 PRAMEF2 PRAMEF22 PRDM2 PRDM9 PREP PREX1 PRKDC PRL PROX1 PRR30 PRRC2A PRRC2B PRSS16 PRUNE2 PRX PSMA8 PSMB11 PSME3IP1 PSME4 PTCHD3 PTGR3 PTPN13 PTPN5 PTPRT PUM2 PUS1 PWWP2A PXDN PXMP2 PYGB PYGM PYY QRFPR QSOX2 RAB11FIP2 RALGAPA1 RANBP2 RARS1 RASA2 RASA3 RASAL3 RASGRP1 RASIP1 RASSF6 RAVER2 RB1 RBFOX1 RBM15B RBM39 RBM5 RBP3 RBSN RC3H2 RELN RERE RFC2 RFESD RFNG RGL1 RGS11 RGS12 RGS22 RGS6 RGSL1 RHOA RHOH RHOT1 RHOXF2 RIF1 RIMS2 RIN1 RIOK1 RIPK2 RLN2 RNASEH1 RNF112 RNF13 RNF14 RNF150 RNF213 RNF34 ROBO1 RPA3 RPGRIP1L RPL19 RPL7 RPUSD1 RRAGD RRBP1 RTL5 RUBCN RUMY4 RUNX1 RUNX1T1 RUSC2 RUSF1 RXRA RYR1 RYR2 S100A13 S100A14 S1PR5 SALL1 SAMD15 SAMD3 SAMD4A SASH1 SCAF8 SCAMP1 SCG5 SCIMP SCRN2 SCYL3 SDCCAG8 SDHC SDK2 SEC31A SECISBP2 SEL1L3 SEMA4D SEMG1 SENP5 SERBP1 SERPINB4 SERPIND1 SETX SF3A3 SGCG SGPL1 SGTA SH3TC1 SHARPIN SHC2 SHISA3 SHROOM1 SI SIN3B SIRPB2 SLC12A4 SLC13A3 SLC2A4RG SLC34A2 SLC38A1 SLC44A5 SLC4A5 SLC5A10 SLC5A4 SLC5A7 SLC68A1 SLC75A1 SLF2 SLITRK3 SLTM SMAD6 SMARCC2 SMARCD3 SMC4 SMIM18 SMIM20 SMIM29 SNAP91 SNCB SNRNP200 SNRPG SNX9 SOCS3 SOCS7 SOS2 SOX7 SPANXD SPATA13 SPATA18 SPATA31A6 SPATA31D1 SPATA31E1 SPATA31G1 SPATC1 SPATC1L SPDEF SPEF2 SPEG SPEN SPG11 SPHKAP SPIB SPNS3 SPOCK3 SPTBN4 SRPK2 SRPX SSX1 STAB1 STAG3 STIM1 STON1 STRN STX7 SULF1 SUMF2 SUN1 SUPT6H SUPV3L1 SURF1 SURF6 SVIL SYNE1 SYNE2 SYNGAP1 SYNJ1 SYNRG SYT1 SYT10 SYTL4 SZRD1 TACC1 TACC2 TAF1B TAGLN2 TANGO6 TAOK1 TAP1 TAPBP TARDBP TAS2R10 TAS2R31 TAS2R42 TASOR TBC1D17 TBC1D19 TBC1D28 TBC1D32 TBC1D8 TBC1D8B TBCK TDRD9 TECPR1 TEKT4 TET2 TET3 TEX13A TEX29 TFCP2L1 TG TGIF2LX THNSL1 THOC2 THRAP3 THUMPD1 TIAM1 TIAM2 TICAM1 TIMP4 TKTL2 TMEM147 TMEM178B TMEM229A TMEM237 TMEM239 TMEM26 TMEM268 TMEM42 TMEM86B TMOD2 TMPPE TMTC2 TMUB2 TMX3 TNFAIP3 TNFRSF21 TNFSF13 TNIP3 TNRC18 TNRC6B TOP3A TOP3B TOR1B TP53 TPCN2 TPR TRABD TRAF6 TRDN TRIM66 TRIML2 TRIP11 TRIP6 TRPM7 TRPV3 TSC1 TSHZ2 TSPAN32 TSSK1B TSTD2 TTBK1 TTBK2 TTC16 TTC22 TTC3 TTC7B TTC9B TTN TWF1 TXNIP TYSND1 UBE2NL UGCG UGT1A7 UNC13A UNC13C UNC13D UNC5D UNC79 UNC80 URB2 USP26 USP28 USP31 USP39 USP53 UTP14C UTRN VANGL1 VARS2 VAV3 VAX1 VCX2 VNN1 VPS13B VPS13C VPS33A VPS35L VPS4B VWCE WBP11 WDFY4 WDR36 WDR4 WDR62 WDR81 WDR87 WIF1 WIPF1 WIPI2 WIZ WNK1 WNT5B WRN XDH XIRP2 XPNPEP2 XPO7 YBX3 YIPF2 YME1L1 ZBED4 ZBTB22 ZBTB35 ZBTB5 ZBTB7C ZC3H12C ZC3H4 ZC3H6 ZCCHC14 ZCCHC24 ZDHHC5 ZEB2 ZFHX2 ZFHX4 ZFR ZFYVE26 ZIC4 ZMYM6 ZNF107 ZNF142 ZNF155 ZNF175 ZNF205 ZNF229 ZNF23 ZNF230 ZNF251 ZNF274 ZNF287 ZNF292 ZNF30 ZNF423 ZNF439 ZNF461 ZNF471 ZNF479 ZNF536 ZNF57 ZNF585A ZNF592 ZNF606 ZNF608 ZNF611 ZNF687 ZNF695 ZNF700 ZNF768 ZNF782 ZNF785 ZNF793 ZNF839 ZNF841 ZNF85 ZNFX1 ZNHIT3 ZNHIT6 ZPBP ZSCAN10 ZSCAN29 ZSCAN5A ZXDC

Column: mmc4.xlsx-Supplementary_Table_3-Gene_Symbol
Caption: mutations in any of the 722 genes belonging to the Cancer Gene Census (https://cancer.sanger.ac.uk/census; **Table S3**)  Table S3. Genes belonging to the Cancer Gene Census, related to Figure 2
Genes (715): A1CF ABI1 ABL1 ABL2 ACKR3 ACSL3 ACSL6 ACVR1 ACVR2A AFDN AFF1 AFF3 AFF4 AKAP9 AKT1 AKT2 AKT3 ALDH2 ALK AMER1 ANK1 APC APOBEC3B AR ARAF ARHGAP26 ARHGAP5 ARHGEF10 ARHGEF10L ARHGEF12 ARID1A ARID1B ARID2 ARNT ASPSCR1 ASXL1 ASXL2 ATF1 ATIC ATM ATP1A1 ATP2B3 ATR ATRX AXIN1 AXIN2 B2M BAP1 BARD1 BAX BAZ1A BCL10 BCL11A BCL11B BCL2 BCL2L12 BCL3 BCL6 BCL7A BCL9 BCL9L BCLAF1 BCOR BCORL1 BCR BIRC3 BIRC6 BLM BMP5 BMPR1A BRAF BRCA1 BRCA2 BRD3 BRD4 BRIP1 BTG1 BTK BUB1B CACNA1D CALR CAMTA1 CANT1 CARD11 CARS1 CASP3 CASP8 CASP9 CBFA2T3 CBFB CBL CBLB CBLC CCDC6 CCNB1IP1 CCNC CCND1 CCND2 CCND3 CCNE1 CCR4 CCR7 CD209 CD274 CD28 CD74 CD79A CD79B CDC73 CDH1 CDH10 CDH11 CDH17 CDK12 CDK4 CDK6 CDKN1A CDKN1B CDKN2A CDKN2C CDX2 CEBPA CEP43 CEP89 CHCHD7 CHD2 CHD4 CHEK2 CHIC2 CHST11 CIC CIITA CLIP1 CLP1 CLTC CLTCL1 CNBD1 CNBP CNOT3 CNTNAP2 CNTRL COL1A1 COL2A1 COL3A1 COX6C CPEB3 CREB1 CREB3L1 CREB3L2 CREBBP CRLF2 CRNKL1 CRTC1 CRTC3 CSF1R CSF3R CSMD3 CTCF CTNNA2 CTNNB1 CTNND1 CTNND2 CUL3 CUX1 CXCR4 CYLD CYP2C8 CYSLTR2 DAXX DCAF12L2 DCC DCTN1 DDB2 DDIT3 DDR2 DDX10 DDX3X DDX5 DDX6 DEK DGCR8 DICER1 DNAJB1 DNM2 DNMT3A DROSHA EBF1 ECT2L EED EGFR EIF1AX EIF3E EIF4A2 ELF3 ELF4 ELK4 ELL ELN EML4 EP300 EPAS1 EPHA3 EPHA7 EPS15 ERBB2 ERBB3 ERBB4 ERC1 ERCC2 ERCC3 ERCC4 ERCC5 ERG ESR1 ETNK1 ETV1 ETV4 ETV5 ETV6 EWSR1 EXT1 EXT2 EZH2 EZR FAM131B FAM135B FAM47C FANCA FANCC FANCD2 FANCE FANCF FANCG FAS FAT1 FAT3 FAT4 FBLN2 FBXO11 FBXW7 FCGR2B FCRL4 FEN1 FES FEV FGFR1 FGFR2 FGFR3 FGFR4 FH FHIT FIP1L1 FKBP9 FLCN FLI1 FLNA FLT3 FLT4 FNBP1 FOXA1 FOXL2 FOXO1 FOXO3 FOXO4 FOXP1 FOXR1 FSTL3 FUBP1 FUS GAS7 GATA1 GATA2 GATA3 GLI1 GMPS GNA11 GNAQ GNAS GOLGA5 GOPC GPC3 GPC5 GPHN GRIN2A GRM3 H3-3A H3-3B H3C2 H4C9 HERPUD1 HEY1 HIF1A HIP1 HLA-A HLF HMGA1 HMGA2 HNF1A HNRNPA2B1 HOOK3 HOXA11 HOXA13 HOXA9 HOXC11 HOXC13 HOXD11 HOXD13 HRAS HSP90AA1 HSP90AB1 ID3 IDH1 IDH2 IGF2BP2 IGH IGK IGL IKBKB IKZF1 IL2 IL21R IL6ST IL7R IRF4 IRS4 ISX ITGAV ITK JAK1 JAK2 JAK3 JAZF1 JUN KAT6A KAT6B KAT7 KCNJ5 KDM5A KDM5C KDM6A KDR KDSR KEAP1 KIAA1549 KIF5B KIT KLF4 KLF6 KLK2 KMT2A KMT2C KMT2D KNL1 KNSTRN KRAS KTN1 LARP4B LASP1 LATS1 LATS2 LCK LCP1 LEF1 LEPROTL1 LHFPL6 LIFR LMNA LMO1 LMO2 LPP LRIG3 LRP1B LSM14A LYL1 LZTR1 MACC1 MAF MAFB MALT1 MAML2 MAP2K1 MAP2K2 MAP2K4 MAP3K1 MAP3K13 MAPK1 MAX MB21D2 MDM2 MDM4 MECOM MED12 MEN1 MET MGMT MITF MLF1 MLH1 MLLT1 MLLT10 MLLT11 MLLT3 MLLT6 MN1 MNX1 MPL MRTFA MSH2 MSH6 MSI2 MSN MTCP1 MTOR MUC1 MUC4 MUTYH MYB MYC MYCL MYCN MYD88 MYH11 MYH9 MYO5A MYOD1 N4BP2 NAB2 NACA NBEA NBN NCKIPSD NCOA1 NCOA2 NCOA4 NCOR1 NCOR2 NDRG1 NF1 NF2 NFATC2 NFE2L2 NFIB NFKB2 NFKBIE NIN NKX2-1 NONO NOTCH1 NOTCH2 NPM1 NR4A3 NRAS NRG1 NSD1 NSD2 NSD3 NT5C2 NTHL1 NTRK1 NTRK3 NUMA1 NUP214 NUP98 NUTM1 NUTM2A NUTM2B OLIG2 OMD P2RY8 PABPC1 PAFAH1B2 PALB2 PATZ1 PAX3 PAX5 PAX7 PAX8 PBRM1 PBX1 PCBP1 PCM1 PDCD1LG2 PDE4DIP PDGFB PDGFRA PDGFRB PER1 PHF6 PHOX2B PICALM PIERCE2 PIK3CA PIK3CB PIK3R1 PIM1 PLAG1 PLCG1 PML PMS1 PMS2 POLD1 POLE POLG POLQ POT1 POU2AF1 POU5F1 PPARG PPFIBP1 PPM1D PPP2R1A PPP6C PRCC PRDM1 PRDM16 PRDM2 PREX2 PRF1 PRKACA PRKAR1A PRKCB PRPF40B PRRX1 PSIP1 PTCH1 PTEN PTK6 PTPN11 PTPN13 PTPN6 PTPRB PTPRC PTPRD PTPRK PTPRT PWWP2A QKI RABEP1 RAC1 RAD17 RAD21 RAD51B RAF1 RALGDS RANBP2 RAP1GDS1 RARA RB1 RBM10 RBM15 RECQL4 REL RET RFWD3 RGPD3 RGS7 RHOA RHOH RMI2 RNF213 RNF43 ROBO2 ROS1 RPL10 RPL22 RPL5 RPN1 RSPO2 RSPO3 RUNX1 RUNX1T1 S100A7 SALL4 SBDS SDC4 SDHA SDHAF2 SDHB SDHC SDHD SET SETBP1 SETD1B SETD2 SETDB1 SF3B1 SFPQ SFRP4 SGK1 SH2B3 SH3GL1 SHTN1 SIRPA SIX1 SIX2 SKI SLC34A2 SLC45A3 SMAD2 SMAD3 SMAD4 SMARCA4 SMARCB1 SMARCD1 SMARCE1 SMC1A SMO SND1 SNX29 SOCS1 SOX2 SOX21 SPECC1 SPEN SPOP SRC SRGAP3 SRSF2 SRSF3 SS18 SS18L1 SSX1 SSX2 SSX4 STAG1 STAG2 STAT3 STAT5B STAT6 STIL STK11 STRN SUFU SUZ12 SYK TAF15 TAL1 TAL2 TBL1XR1 TBX3 TCEA1 TCF12 TCF3 TCF7L2 TCL1A TEC TENT5C TERT TET1 TET2 TFE3 TFEB TFG TFPT TFRC TGFBR2 THRAP3 TLX1 TLX3 TMEM127 TMPRSS2 TNC TNFAIP3 TNFRSF14 TNFRSF17 TOP1 TP53 TP63 TPM3 TPM4 TPR TRA TRAF7 TRB TRD TRIM24 TRIM27 TRIM33 TRIP11 TRRAP TSC1 TSC2 TSHR U2AF1 UBR5 USP44 USP6 USP8 VAV1 VHL VTI1A WAS WDCP WIF1 WNK2 WRN WT1 WWTR1 XPA XPC XPO1 YWHAE ZBTB16 ZCCHC8 ZEB1 ZFHX3 ZMYM2 ZMYM3 ZNF331 ZNF384 ZNF429 ZNF479 ZNF521 ZNRF3 ZRSR2

Column: mmc5.xlsx-Supplementary_Table_4-Gene_Symbol
Caption: gain upon partitioning the tumors on the basis of MCOLN1 expression (Figure 2A and **Table S4**)  Table S4. Genes that show significant gain in Shannon Information upon partitioning of the BLCA primary tumor dataset on the basis of MCOLN1 expression, related to Figure 2
Genes (145): ABL1 ACSL3 ACVR2A AKT2 ARAF ARHGEF10 ARID1A ATF1 BCL10 BCL11B BCL2L12 BIRC3 BMP5 BMPR1A BTG1 CALR CANT1 CASP3 CBFB CBLC CCNE1 CD28 CD79A CD79B CDK4 CDKN2C CEP43 CEP89 CHST11 CLP1 CRLF2 CXCR4 CYSLTR2 DAXX DDB2 DDX6 ECT2L EED ELF4 ELL ELN ETNK1 FAM131B FAM47C FANCF FANCG FBXO11 FCGR2B FEN1 FGFR4 FIP1L1 FKBP9 FOXO4 FSTL3 FUBP1 GATA2 GMPS GOPC GPHN H3-3A HLF HMGA1 HMGA2 HOXA13 HOXA9 HOXC11 HOXD13 IDH2 ISX JAZF1 KDM5C KDM6A KLK2 LASP1 LCK LHFPL6 LMO2 MAF MAP2K1 MAPK1 MDM4 MEN1 MGMT MLLT1 MRTFA MSI2 MUC1 MUTYH NFKB2 NKX2-1 NONO NR4A3 NTHL1 OLIG2 PABPC1 PAFAH1B2 PBX1 PDCD1LG2 PDGFB PER1 POU2AF1 PPM1D PRKACA RABEP1 RAD51B RB1 RFWD3 RPN1 RSPO3 SBDS SDHAF2 SDHB SDHD SFRP4 SH2B3 SH3GL1 SHTN1 SIX1 SIX2 SMARCD1 SMARCE1 SRGAP3 SRSF2 SS18 SS18L1 SSX1 TBX3 TERT TFPT TGFBR2 TLX1 TLX3 TNFRSF14 TNFRSF17 TP53 TPM3 TPM4 TSHR VAV1 WAS WIF1 XPA ZBTB16 ZNF384 ZRSR2

Column: mmc8.xlsx-Supplementary_Table_7-genes
Caption: regulation of cell cycle progression and proliferation and immunity and inflammation (Figure 4B and **Table S7**)  Table S7. Ontologies of DEGs in BLCA primary tumors lacking p53 relative to those lacking TP53 mutations, related to Figure 4
Genes (101): AADAC ABCG1 ABTB3 ACBD4 ACOT8 ACSM1 AMIGO2 AP2S1 ARPC3 AVPR2 BRCA1 BRCA2 BTG1 BUB1B C4BPB CCNC CDC25A CDC25C CDC7 CENPP CENPX CGAS CHMP6 CNTNAP2 COMT CSPG5 CTSV CYGB CYP24A1 CYP2C8 DAXX DCTN1 DLGAP5 FADD FANCA FOS FOXF1 FPR3 GAS1 GATA2 GINS2 HBA2 HLA-B HMGA2 INVS KHK KIF11 KIF2C KRT9 LILRA6 MAPRE1 MASTL MCM3 MRNIP MSH2 MYZAP NCBP2 NOS3 NUSAP1 PARPBP PCNA PDE4D PFDN2 PHF19 PIK3CA PKMYT1 PLCG1 PNPT1 PPARG PSMF1 PTGES3 PTTG1 RACK1 RAD1 RARG RNF216 RNF40 RPL23 RPS19 RSAD2 SEC61B SLC6A8 SMC1B SMCHD1 SMG7 SNAI1 SNRPB SOCS1 SOX15 SRSF5 SYNE2 TFDP1 TIGAR TTK TUBB2B TUBB4B TWIST1 TYMS UBE2V2 UGT2B11 VCP

Column: mmc8.xlsx-Supplementary_Table_7-Unnamed_7
Genes (143): AADAC ABCC4 ABCG1 ABHD14B ACD ACSM1 ANK3 ANLN ARNT ARPC1A BMPR2 BOD1 BRCA1 BTG1 BUB1B C4BPB CASC3 CCNB1 CCNE2 CCNG1 CCSAP CDC25A CDC25C CDC7 CDCA8 CENPF CENPN CENPX CEP43 CHMP6 CNOT9 CPAP CPSF1 CREB3 CSF2 CTSL CXCL3 CYP2C8 CYP2C9 CYP3A7 DACH1 DAXX DCTN1 DHRS2 DLGAP5 DZIP1 E2F2 ECT2 EIF4G1 EPGN EPHX2 FANCG FCGR3A FCHO2 FGF13 GATA2 GDF7 GINS2 GINS3 GOLGA2 GPATCH3 GSTZ1 GTF3C5 GUSB H3C2 HBA2 HBB HLA-B HLA-C HLA-DQB1 HLA-G HMOX1 INCENP INVS ISG15 ITPR3 JAGN1 KIF11 KIF14 KIF24 KIF2C KIFAP3 KRT14 MAGEF1 MAPRE1 MARF1 MASTL MCM3 MCM5 MELTF MSH2 MSX2 MTBP NEK2 NMI NMU NOS3 PAM PARPBP PCDH1 PCNA PEA15 PKMYT1 PLCG1 PLIN5 PLK3 POLA2 PSMF1 PTGES3 PTTG1 PURB RAD1 RAD18 RELA REN RFC2 RFC4 RIDA RNF40 RPA1 RPL3 RPS4X RSAD2 SEC61A1 SESN3 SFI1 SMC1B SMCHD1 SOX15 SP1 SRD5A1 SUPV3L1 SYNE2 TFDP1 TIMELESS TRIP13 TTK TUBB2A TUBB2B TWIST1 TYMS YBX2 YWHAZ

Column: mmc8.xlsx-Supplementary_Table_7-Unnamed_8
Genes (167): A2M ABCA7 ABCC4 ACAA1 ACD ACIN1 ACSL5 ACSM1 ACTN1 ANAPC2 ASS1 AUNIP BAG6 BMP7 BOD1 BTG1 BUB1B C4BPB CAMK2N1 CAMK2N2 CCNA1 CCNB1 CDC25A CDC25C CDC7 CDKN2B CDT1 CENPK CENPN CENPW CENPX CEP120 CEP43 CFL1 CGAS CHMP6 COMT CPAP CPEB3 CROT CSF2 CTSV CXCL3 CXCL9 CYB5D2 CYP2C18 CYP2C8 CYP2C9 CYP2J2 CYP3A5 CYP3A7 DACH1 DLGAP5 DNMT1 DOCK6 DVL2 E2F2 E2F5 ECT2 EIF2AK2 EXOSC3 FADD FAM161A FANCE FBXO43 FEM1B FGF5 FOS FOXC1 GOLGA2 GPATCH3 GPSM3 GSTZ1 H3C2 HBA2 HBB HEMK2 HJURP HLA-B HLA-DQB1 HLA-G HMGA2 IGF2 IL17RC INVS ITGB3BP KIF11 KIF14 KIF15 KIF20A KIF24 KRT33A L1CAM MAD1L1 MAGEF1 MAGOHB MAPRE1 MARF1 MASTL MCM2 MCM3 MCM4 MCM5 MED6 MEF2C MMS22L MR1 NCBP1 NDE1 NLRC5 NUSAP1 ORC5 OXER1 PARP1 PCBD1 PIK3R2 PIWIL2 PKMYT1 PLCG2 PLK3 PLS3 PNPT1 POLE2 POMC PRDM9 PRDX4 PSMF1 PTGES3 RAB11A RAD1 RAD51AP1 RANBP9 RB1 RDH13 RFC2 RFC4 RFC5 RPA1 RPL4 RPL7L1 RPS5 S100A7 SACK1D SGO1 SIGLEC1 SLC11A1 SLC11A2 SLC22A5 SMG5 SPIRE1 SRP54 SYNC SYNE2 TG TNFAIP1 TTC19 TUBB2B TUBB4B TYMS UGP2 UGT1A8 VCP VPS72 WASHC5 WRAP73 YWHAZ ZMPSTE24

Column: mmc8.xlsx-Supplementary_Table_7-Unnamed_9
Genes (158): A2M AADAC ABCA10 ABCA7 ABHD3 ACD ACOT8 ACSL5 ALDH1B1 ANLN AOC2 AP2S1 AUNIP BAG2 BLM BOD1 BUB1B CAMK2N2 CCNA2 CCNB1 CCSAP CCT5 CCT6A CDC25A CDC25C CDC7 CDCA8 CDK1 CDKN2B CDT1 CENPK CENPM CENPN CENPX CEP120 CEP152 CHMP5 CLCN2 CLTA COQ6 CPAP CXCL3 CXCL9 CYP2C18 CYP2C8 CYP2C9 CYP2J2 DCDC1 DDX20 DYNC1LI1 E2F2 E2F5 ECT2 EIF2AK2 EPGN EPHX2 ESAM ESCO2 FAAP24 FABP4 FADD FAM161A FANCE FBXO43 FGF13 GINS2 GSTM2 H3C2 HBA2 HBB HBE1 HJURP HLA-C HLA-DQB1 HMGA2 INVS KIF11 KIF14 KIF15 KIF20A KIF24 KLC2 KRT34 L1CAM LYN MAPRE1 MARF1 MCM2 MCM3 MCM5 MMACHC MMS22L MSX2 MYL5 NDC80 NDUFS6 ORC1 ORC5 OSCAR PARP1 PCBD1 PIWIL2 PKMYT1 PKN3 PLK1 PLK3 POLB POLD4 POLE3 PPARG PRDM9 PRKACA PSMF1 RAC3 RACK1 RAD1 RAD51 RAET1E RB1 RFC2 RFC4 RFC5 RPA1 RPA3 RPL34 RPS14 RTF2 S100A7 SACK1D SCART1 SFI1 SLC11A1 SLF1 SLIT2 SMCHD1 SNRPD1 SNRPN SNX4 SRC SRP72 STAT1 SYCE2 TIGAR TPMT TRAF2 TRIP13 TUBB2A TUBB2B TUBB4B TWIST1 UBE2V2 UGT1A7 UGT2B28 VPS72 VRK1 WASHC5 WRNIP1 YWHAZ

Column: mmc8.xlsx-Supplementary_Table_7-Unnamed_10
Genes (162): ABAT ABCA10 ABCA9 ACD ACOT8 ACSF2 ACSM1 ADAM10 ADCY5 ADD2 AKAP8 AKIRIN1 ANLN ARG2 AUNIP BCOR BCR BMPR1B BOD1 CALML5 CBX2 CCL3 CCNB1 CCNE2 CCSAP CDC20 CDC25A CDK1 CDK5R1 CDKN2B CDT1 CENPK CENPM CENPN CENPO CEP120 CFL1 CPAP CROT CUL4A CYP26B1 CYP2C18 CYP2C9 CYP2J2 CYP3A7 DCTN3 DGKQ DNA2 DVL3 E2F2 EHMT2 EPGN EPHX2 ESAM EZH2 FAAP24 FABP6 FADD FAM161A FANCC FBXO22 FBXO43 FBXW7 FCGR3A FGF13 FIGN FOXM1 GINS2 GMPS GOLGA2 GSTM2 GSTM3 HBA2 HBB HBE1 HJURP HLA-DPA1 HLA-DQB1 HMGA2 HMOX1 HNRNPL HNRNPU HUS1 IFITM3 IGSF11 ISG15 ITGB3BP KDELR2 KIF11 KIF14 KIF15 KIF18B KIF20A KIF22 LIPK LNPEP MAD1L1 MAPRE1 MARF1 MCM2 MCM3 MCM4 MCM5 MCM6 MEN1 MMACHC NDC80 NOTCH1 NSUN2 OBSCN ORC5 PIWIL2 PLCG1 PLK1 PLK3 PLOD1 POLD4 POLL PPARG PRDM9 PSMF1 RAD1 RAD23A RAET1E RB1 RFC2 RFC4 RGS12 RPA1 RPA3 RPL23 RPS11 SACK1D SCN8A SEMA3C SFI1 SLC11A1 SLC52A2 SLF1 SP1 SPDL1 SSR2 SSX2IP SUMO1 SURF6 TH TIMELESS TIRAP TRIP13 TUBA1B TUBA1C TUBB2A TUBB4B TWIST1 UGT1A8 UGT1A9 UPF3B VEGFD VRK1 WDR70 WRAP73 ZMPSTE24

Column: mmc8.xlsx-Supplementary_Table_7-Unnamed_11
Genes (172): ABCA8 ABCA9 ACD ACOT7 ACSM1 ADAM28 ADAMTS5 ADD1 AKAP8 ANLN AP2S1 AURKB BARD1 BMP7 BOD1 BTNL9 BTRC CAD CAMSAP1 CAV1 CCNA2 CCNB1 CCSAP CCT7 CDHR2 CDK1 CDKN2A CDKN2D CDT1 CENPK CENPM CENPO CEP152 CHD3 CHEK1 CHEK2 CHMP5 CIRBP CKAP2 COQ6 CPAP CRIPTO CRYL1 CUBN CUL4A CXCL9 CYCS CYP20A1 CYP2C18 CYP2C8 CYP2J2 CYP3A5 CYP3A7 CYP4B1 DBF4 DBF4B DCTN3 DNM1 DYNC2I1 E2F2 EIF2AK2 EPGN EPHX2 ESCO2 FANCD2 FEM1B FZD2 GINS2 GOLGA2 GPR37 GUSB H3C2 HFE HJURP HLA-DPA1 HLA-DQB1 HLA-G HMGA2 HPGDS HSP90AB1 ID3 IGF2 IGFBPL1 ITGB3BP KDELR2 KDELR3 KDM5B KIF14 KIF24 KLF11 KLK7 KNSTRN KRT81 LILRB2 LIPG MAGEF1 MAGOH MCM2 MCOLN2 MGST2 MPV17L NAA35 NCAPD3 NDNF NUCLEOLIN ORC1 ORC5 P3H4 PFN2 PI3 PIWIL2 PLK1 PLK3 PLOD2 POLD4 POLN PPP3R1 PRDM9 PRDX4 PRKCD PSME3 PSMF1 RAB11A RAD1 RAD23A RAD51 RANBP1 RBSN RFC1 RFC4 RFC5 RPA1 RPA3 RPL3 RPS15 RPS3A RRM2 RUVBL1 SACK1D SESN2 SFI1 SGO2 SKP1 SLF1 SMAD3 SNAI1 SPDL1 SPHK1 SSR3 STAT6 SULT1A2 TACC2 TAF4B TIGAR TK1 TNFRSF11A TOP2A TRIM38 TRIP13 TSPO TTC8 TUBB4B TWIST1 UGT1A1 UGT1A7 UGT1A8 UGT1A9 WRAP73 WRNIP1 YWHAZ ZMPSTE24 ZNF622

Column: mmc8.xlsx-Supplementary_Table_7-Unnamed_12
Genes (183): AADAC ABCA8 ACD ACOT8 ACSM6 ACTN2 ADRA2C AGTR1 AKAP8 APBB1 ATP8A1 BCOR BLM BMP5 BUB1 C1QB CALR CAV1 CAVIN4 CCL3 CCNB1 CCNI2 CCT4 CD34 CDCA5 CDK1 CDK5R1 CDKN2A CDT1 CENPA CENPE CENPI CENPM CENPO CEP152 CHD1L CHEK1 CKAP2 CLIC2 CLTA CNN3 CPAP CRYL1 CYP2C8 CYP2C9 CYP2J2 CYP3A5 CYP3A7 CYP4B1 DCDC1 DCTN3 DGAT1 DHFR DNA2 DRD1 DUOX2 EFTUD2 EHMT1 EIF2AK1 EIF4G1 ELOVL5 EPGN EPHX2 ERCC6L EXOSC10 FADD FAM161A FANCD2 FBXW7 FCGR3A FEN1 FGF13 FLAD1 FMNL1 GGT6 GMNN GOLGA2 GSTM2 HAUS1 HBE1 HDGF HEMK2 HES1 HJURP HLA-DPA1 HLA-DRB5 HMGA2 HNRNPC HPGDS HSPD1 HUS1 ICAM2 IGF2R IMPDH1 ISG15 ITGB3BP KAT6B KDELR3 KIF14 KIF15 KIF18B KIF20A KIF20B KLC2 KLK14 KLK7 MARF1 MCM4 MCM5 MCM8 MGST3 MIS18A MNS1 MPLKIP MT3 MYO1C NAPEPLD NCAPD3 NDC80 NUF2 OIP5 ORC3 ORC5 P3H4 PACRG PADI3 PARP1 PARP3 PARP4 PLCG2 PLOD2 PLSCR1 POLD4 PRDM9 PRKCD PRMT5 PSMD14 PSMF1 RAD1 RAD51 RANBP9 RFC4 RFC5 RHOT1 RILP RPA1 RPA3 RPL14 RPL4 RPS14 RPS27L RRM2 RTF2 RUVBL1 SACK1D SDK2 SFI1 SLAMF8 SLF1 SLK SMAD3 SMC5 SPOUT1 SRC SULT1A1 SUMO1 TIMELESS TIRAP TNFRSF14 TOB2 TOP2A TRIM38 TRIP13 TUBB TUBB2A TUBB4B UBE2C UGT1A6 UGT1A7 VRK1 WASHC5 WRAP73 ZMPSTE24

Column: mmc8.xlsx-Supplementary_Table_7-Unnamed_13
Genes (193): ABCC2 ABHD5 ACAA1 ACOT8 ADCY3 AKAP8 ALDH1L1 ALOX5 ARG2 ASCL1 ASPM ATP8A1 AURKA BARD1 BLM BMP7 BMPR1B BUB1 C5AR1 CCDC69 CCL3 CCL7 CCNB1 CCNP CCSAP CDCA5 CDK1 CDKN1A CDT1 CENPL CENPM CENPO CENPQ CEP152 CHD1L CHEK1 CHMP5 CKAP2 COMT CUBN CYP20A1 CYP24A1 CYP2C18 CYP2C8 CYP2J2 CYP3A5 CYP3A7 CYP4F11 DAGLB DBF4 DBN1 DCDC1 DCTN3 DHFR DHRS3 DIAPH1 DOCK8 DYNC2I1 DYNC2I2 DYNLT2B E2F2 EIF4G1 EPGN EPHX2 ERCC4 F2 FANCD2 FBH1 FBXO5 FBXW7 FEN1 FGF13 FMNL1 FTHL17 FZD2 GMNN GOLGA2 GSTM2 GSTM3 HAUS1 HAUS5 HBB HFE HJURP HLA-DQB1 HMGA2 HMGCS1 HSP90AB1 ICAM5 IFI6 IGF2 INTS7 ISG15 ITGA8 ITGB3BP IYD KAT6B KIF14 KIF18B KIF1B KIF20A KLC2 KLK5 KLK7 KPNA2 LILRB3 LRFN4 MAPRE1 MARF1 MCM2 MCM4 MCM6 MIS18A MITD1 MNS1 MRE11 MT1F MT3 MYBL1 MYH10 NCKIPSD NDC80 NDE1 NEK2 NSL1 ORC3 ORC5 PEA15 PI3 PLK1 POLD4 POLE2 PRDX1 RAD1 RASSF1 RBM14 RBM8A RCC2 RELA RFC1 RFC4 ROBO2 RPA1 RPA3 RPL23 RPL34 RPS14 RPS2 RPSA RRM2 RTF2 S1PR2 SACK1D SCN4B SCN8A SEC24B SESN2 SFI1 SGO2 SLF1 SLFN11 SMAD5 SMAD6 SMPD4 SNRPD3 SPDL1 SPOUT1 SQLE SRC STOX1 SUMO1 SUZ12 SYT9 TARDBP TOP2A TOPBP1 TRIM38 TRIP13 TUBA1B TUBB TUBB2A TUBB4B TUBGCP3 TXNIP UBE2E2 UGT1A1 UGT1A9 UGT2B28 UMPS VEGFC WDR70 XPC ZMYND8

Column: mmc8.xlsx-Supplementary_Table_7-Unnamed_14
Genes (197): ABCB7 ABCC2 ACD ACSL5 ADCY5 AKAP8 ALOX5 AMY2B ANAPC16 ANP32B AOC2 BAG2 BLM BMP5 BMP7 BMPR1B BUB1 C1QB C5AR1 CCL7 CCL8 CCNA1 CCNI2 CCT2 CDC45 CDC6 CDCA5 CDH6 CDK1 CDK4 CDKN2D CDT1 CENPE CENPF CENPL CENPO CEP152 CHAMP1 CHD3 CHEK1 CHMP5 COMT CUBN CXCL11 CYP20A1 CYP2C8 CYP2C9 CYP2J2 CYP3A7 CYP4B1 CYP4F2 CYP4F22 DBF4 DCDC1 DCTN3 DGAT1 DIAPH1 DNA2 DNM1 DSG1 DTL DUOXA2 DYNLT2B EIF4G1 ELAVL2 ELOVL3 ELOVL5 ESPL1 EXOSC3 FANCC FANCD2 FBXO5 FDXR FEN1 FGD1 GMNN GOLGA2 GSR GSTM3 HAUS1 HAUS2 HAUS5 HAUS6 HBB HEMK2 HJURP HLA-DPA1 HLA-DRB5 HMGA2 HSP90AB1 HSPD1 HUS1 IFI6 IGF2R INCENP ITGB3BP KIF14 KIF18B KIF20A KIF22 KLC2 LIN9 LRP12 MAPRE1 MCIDAS MCM2 MCM4 MCM6 MITD1 MSH6 MT1G MYBL2 NCAPH NDC80 NDUFAB1 NEK2 NFKBIL1 NOTCH2 NRTN NSL1 OIP5 ORC3 ORC5 OSGIN2 P3H4 PACRG PDS5B PLA2G6 PLCH2 PLS3 PLSCR1 POC1A POLA1 POLD4 POLL PPP3R1 PRDM9 PRDX1 PRKCD PSMA1 RAD21 RAD51 RAD54L RANBP1 RBM14 RCC2 RECQL4 RFC1 RFC3 RFC4 RIDA RMI1 RMI2 RNASEL ROR2 RPA1 RPA3 RPL23 RPL29 RPL3 RPS11 RUVBL1 SACK1D SEC22B SESN2 SGO1 SGO2 SIGLEC1 SLC25A32 SLF1 SOD2 SPOUT1 STAG2 STAT1 STMN1 STRA8 SULT1A1 SYNC TACC2 TERT TIMELESS TIPIN TRIP13 TTC8 TUBB4B TXNIP TXNRD2 UCK2 UGT1A1 UGT1A8 UGT2B28 UHRF2 ULBP1 USP39 WIPF3 WRAP53 WRNIP1

Column: mmc8.xlsx-Supplementary_Table_7-Unnamed_15
Genes (205): ABCB7 ACAA2 ACSL5 ADCY6 ADH4 AKAP8 AKR1B10 ALOX5 ANP32B ATAD2 ATP11B AURKB BARD1 BRCA2 BRCC3 BUB1 C1QB C1QC CAD CALR CBR4 CCL11 CCL8 CCND1 CCNE2 CCNF CCNP CCT5 CD80 CDC25A CDC26 CDC5L CDH8 CDK1 CDK4 CDKN2B CDKN2C CDT1 CELF4 CENPI CENPO CEP152 CEP72 CHAMP1 CHD1L CHD3 CHEK1 CHMP5 CLIC2 CLTA CLTCL1 COMT CTSL CUBN CXCL5 CYP2C8 CYP2C9 CYP3A5 CYP4F12 CYP4F22 DBF4 DCDC1 DCTN3 DNA2 DTL DUOX1 DUOX2 DVL3 DYNC2I2 E2F7 EHMT2 ELOVL5 EPHX2 ESPL1 FANCC FANCD2 FANCI FBXO5 FDXR FEN1 FGFRL1 FMNL1 FOXC1 GMNN GOLGA2 GSTM2 GUCY1A2 HASPIN HAT1 HAUS5 HAUS8 HJURP HMGCS2 HSP90AB1 HSPD1 HUS1 IGF2 INCENP JMJD7-PLA2G4B KIF14 KIF18B KIF20A KIF4A KLC2 KLK5 LIN52 MCIDAS MCM2 MCM6 MCM8 MGST2 MIS18A MSH3 MSH6 MYBL2 NAT10 NCBP2 NDC1 NDC80 NDE1 NIPBL NMT2 NTF4 NUDC OBSCN OIP5 ORC3 PACRG PBLD PC PCNT PLA2G6 POLD4 POLE POLL POLN PPP1CB PSMB4 PTPN2 PTPN6 RAD1 RAD18 RAD21 RAD51 RAET1E RAPGEF1 RBM14 RCC2 RFC1 RFC3 RFC4 RGS12 RIF1 RPA3 RPL28 RPL3 RPL4 RPS15 RPS28 RRS1 RUVBL1 SACK1D SAMHD1 SEC22B SECISBP2L SGO2 SH2B1 SKP1 SLAMF8 SLC30A4 SLF1 SLFN11 SMAD3 SPAG5 SPIRE1 SPRR2A SPTBN5 STK35 STRA8 TACC3 TCP1 TGFBR2 TH TIMELESS TIPIN TK1 TLX3 TNIP3 TRIM31 TRIM38 TRIP13 TUBA1B TUBB2A TUBB4B TUBGCP3 UGT1A1 UGT1A7 UGT1A8 UGT2B28 ULBP1 USP39 VRK1 XRCC2 ZP3 ZSCAN4
